Paper: PMC6763777
Gene lists read by software from the paper's tables and supplementary files (Rummagene). Names were converted to human gene symbols, whatever the organism studied; row order is not kept.

Column: MOL2-13-2259-s010.xlsx-Supplementary_Table_S4-Unnamed_2
Caption: the abbreviation of mechanism of action, and detailed information can be found in the **Table S9**  Table S9. Mechanism of action of drug  Click here for additional data file
Genes (172): ABL1 ADA AGPAT2 AKT1 AKT2 AKT3 ALK AOX1 AR ATM ATR AXL BAD BCL2 BIRC5 BLK BLOC1S3 BRAF BTK CCNT1 CDC7 CDH16 CDK1 CDK19 CDK2 CDK4 CDK5 CDK6 CDK7 CDK8 CDK9 CHEK1 CHEK2 CSF1R CTNNB1 CTSB CXCR4 CYP17A1 CYP19A1 DDR1 DHFR DNMT1 DOT1L EGFR EHMT2 EIF2AK3 EPAS1 EPHA4 ERBB2 ERG EZH2 F7 FAS FASN FGFR1 FGFR2 FGFR3 FGFR4 FLT1 FLT3 FYN GART GEMIN2 GLS GSK3A GSK3B GSTP1 HCK HDAC9 HIF1A HK2 HPGD IDH1 IDH2 IDO1 IDUA IGF1R IL6 IMPDH1 IMPDH2 JAK1 JAK2 JAK3 KDM1A KDR KIF11 KIT KLF4 KMT2A KMT5A LCK LDHA LYN MAP2K1 MAP2K2 MAP3K5 MAPK1 MAPK14 MAPK8 MCL1 MDM2 MELK MERTK MET MGLL MGMT MST1R MTF1 MTOR MYC NAMPT NEDD8 PAK4 PARP1 PARP2 PBK PDE6D PDGFRB PDK1 PGR PHEX PIK3CG PIM1 PIM2 PIM3 PKM PLK1 PORCN PPARG PPAT PRKCA PRKDC PRMT5 PRMT6 PROM1 PTGS2 PTK2 PTK2B PYGL RAD51 RAF1 RASA1 RET RHO ROS1 RPS6 SLC16A1 SLC16A7 SLC2A1 SMO SMYD2 SOAT1 SRC STAT3 SYK TEK TGFB1 TIRAP TLR7 TLR8 TNKS TTK TWF1 TYMS VCP VEGFA WDR5 WEE1 XDH XPO1 YES1 ZHX2
